Source: Rummagene, which extracts columns of genes from supplementary tables. Genes are given as human symbols even where the study used another organism, and not in the table's order.

Genes (1442): PPM1K PRRG3 CLNS1A CERS1 TMEM120B NRIP2 HACD3 ITFG2 DNAJC6 CRMP1 ZMAT1 NEDD1 CELF2 ZBTB1 CLCN3 NPRL3 SLC44A2 ADAT2 GLDC MTHFR EID1 MRPS5 SFXN5 LIMS2 SLC27A1 QTRT2 ILDR2 SLC35D2 NRCAM TMEM144 ZNF667 PARD3 TTC23L HSP90AB1 GOPC KIF5B MAP3K11 SPATA13 REST SLC5A3 SLC25A42 SPMIP2 MOB3B ZC3H14 ZBTB38 LRRC8A TNFRSF25 NF1 HS2ST1 ART3 SRGAP2B MCOLN3 SUZ12 PPP1R1C FGF13 SESN3 CCDC191 KIF3C ANK3 KRCC1 CTNND1 INSYN2A DOCK3 MTERF1 SMTN ARFGEF3 AUTS2 PCCB LINC02798 ERBB2 MPRIP MT2A EVA1C MAP3K4 NRDC CACUL1 NCMAP DCLK3 PLP1 ZNF81 MED12L SGCD SYT17 H2AJ SIL1 ANKRD36C CDK19 SLC36A2 ENTHD1 HIBADH TXNL4B SF3A3 KIFBP SPATA6 DCAF8 PLPPR1 TSPAN15 CTNNA1 ATF7IP2 ARHGAP39 ANKS1A CIT GIT1 BTBD3 AVL9 RNF220 PRSS48 NSL1 LIMCH1 ACADSB COL18A1 TMEM117 MBP RICTOR SEC61A2 ANKRD36 CHD7 NDUFV3 RAPGEF2 ZNRF3 TRIT1 LAMA3 CHRM5 BEST1 BCAS1 TOP6BL NADK2 XPOT WDR17 CAP1 SHROOM1 PPP3R1 CASKIN2 MEAF6 NEU3 TUBB ARHGAP19 FTH1 AKAP11 AP1S3 FBXL7 GASK1B KLHL2 TMSB10 CHRDL1 ATG4B PACRG MAPK1 NCKAP5 ZNF638 RPL7 LGI1 ATP6V1C1 TAFAZZIN BRF1 SLC4A5 DISC1 MTARC1 SLITRK5 AGAP1 EFNB2 HEATR5A SATB1 TMCO4 KLHL3 LARGE1 APBA1 MME AKAP8L ARHGAP23 GLTP MCOLN2 PDZD2 SRP14 FAM13B ADCY9 EVI5L HPF1 FPGT SPCS3 KIFC3 ZNF146 EHBP1 SPIRE1 RERE TGIF2 FNDC1 CLCN2 BROX ACTR3B BRMS1L SPEF2 B3GAT1 NOL7 COPS2 KCNH8 CREB3L2 VPS35L FAXDC2 DIP2B KIAA0408 NPAS3 BZW2 SORBS1 SPTAN1 LTBP1 ELOVL7 ZNF345 PPDPF ZFYVE28 PLEKHB2 MVB12B CHEK2 LAS1L RNF125 MROH1 TMED10 CNP PLEKHG7 IVNS1ABP BKGD GRIA2 TJAP1 HAT1 AIDA CUL3 PGAP1 GDAP1 TTLL9 NUDT3 PAN2 CPXM2 ASTN2 GNAI1 KSR1 NDUFV2 FYN HPS4 ERBB4 EMP2 COL28A1 ITPK1 PHLPP2 CHD4 ZNF532 MYO1B AZIN1 NOL4L MFAP3L PTMA LGR4 NKAIN3 SWT1 JAM3 MTHFD1L PPCDC NOTCH2NLC TNNI3K GLRX ALG5 PRKX FLNB SERPINE2 GPM6B SEPTIN11 RHEB MT-ND6 RBM33 FNIP2 GOLPH3 AFAP1L2 TTC9 ACOX1 RBM43 PINX1 NLN PLEKHA4 PRICKLE1 NEK1 MGAM2 CD9 CYREN IRS2 TMEM232 PHKA2 AKAP7 NBPF14 KIF3A ABCC5 TSC2 SPTB ABCA13 KLHL28 HECW2 PTPN21 HIVEP3 NXPE3 GLYAT NRBP2 AIF1L NAA60 RYR3 SYNGR1 FDFT1 BICRA DMGDH CERS4 MAPK8IP1 ZNF717 SBSPON ATP13A3 CPEB2 GAS2L3 ZYG11B SV2C AHCYL1 GSTK1 MB21D2 NRG3 WIPI2 GAPDH TUBA1A ZNF397 ARHGEF2 FAF1 CEP85 SH3PXD2A DOCK1 MCCC1 PLOD3 ARID1A SGK1 DGLUCY IP6K2 STX19 ABAT ZEB2 ATP5IF1 LRRC8C NREP RNF13 PTPRE LRCH3 PEX1 OMA1 PLAG1 KRAS ARSJ RNF10 TFDP2 PTPRN2 GNG2 KCNS3 DCC SCHIP1 RAD54B UBXN2A TC2N ITCH MPC1 SLC20A2 CDK17 ATP1B3 CHKA DOCK10 GATM FAM76B COL5A3 SPIN1 EFR3B ZMYND8 NAPEPLD PLEKHG1 ZMYND11 ID4 SH3GL1 CUEDC2 CEP76 SIRT2 GALNT17 PARP1 APOO DST ARL13B CSNK1G3 TRIM61 SAT1 SMCO3 SRGAP3 NACC2 PHLDA3 DOK6 KLHL27 SEMA4B ABHD12 OSBPL5 MTCP1 PLEKHA7 SHC4 ADAMTS9 RMDN2 ZSCAN30 RAB4B CDH7 PLEKHA8 EP400 SIPA1L2 DMXL2 ZDHHC21 PSMC1 TJP2 SCCPDH MPZ PLLP PDPR PIEZO2 NBAS MDN1 GPR137B PITPNA GPR17 MSH2 XRCC4 CLDN19 ASAH1 SEPTIN10 ABCG1 ELMO1 SLC35A1 IL34 TESK2 UBE2E3 TET3 MTR LPL TTL FAM81A FRAS1 IGSF11 PAPSS1 STMN1 ATP1A1 AZGP1 FAM171A1 FTL ABTB2 SMG7 SEC14L5 OLFML2A RPS14 MTHFD2L CASD1 RBM28 FGF7 N4BP1 SUMF1 GRB14 WWC2 KIAA1755 RAPGEF6 RBFOX1 VGLL4 DUSP16 TTC39C TSC22D4 CTNS YEATS2 ADGRA3 ABCA2 DENND5B CRPPA FNBP1 SLC66A3 OLFML2B PCTP RPN2 CUBN PARP6 GAN LRRC4C TBL1X KLHDC8A SSH2 P3H2 CCDC146 CREM ERO1B ABCC8 BIRC7 ITPR2 SPCS2 HSD17B14 MYH14 LIPC SEMA4D GTF2H1 SIPA1L1 COL27A1 LYRM9 MYO18A ELAVL1 SPTBN4 MARCHF1 NAA25 SCRN1 XIRP2 KIF16B ZFP14 SDK1 FEZ1 GPR107 MAL AGFG1 HSPG2 STPG2 CRYAB DMD GGT7 MYLIP GPI KLF9 GPT2 CEMIP2 ZNF490 CYP2J2 CCDC171 SLC25A48 QTMAN PDE9A MET ATP6V1B2 ITGB8 KANK4 TOGARAM1 LRRC8D PMP2 CAPN3 HCN1 ARRDC3 DTD2 PSAP CHN1 P2RX7 PRUNE2 PSMD11 SNX30 GTF2IRD1 APPBP2 BCKDHB MED15 LRFN5 MED14 RASSF4 EYA2 MIA PLAT MAP2K5 ZNF516 HPS5 NEK6 ALDH1A1 GRIN2B ATE1 HOOK3 GRK4 SLC23A2 SLC13A3 EGFL8 SELENOP SYN3 EVC DCUN1D1 BIRC2 GALNT1 RUBCN MAP4K5 SEMA3A CADM1 AHNAK MOSPD2 NKAIN2 ZNF536 MACROH2A1 STK11IP PLEKHB1 OSTF1 CHST3 GPC5 DHH SHROOM3 MAPKBP1 SIAH1 FGF1 SS18 TMPRSS5 ZNF318 METTL25 NAALADL2 KNOP1 DLGAP4 CIBAR1 KLHL5 JMY NFYC PON2 PABPN1 JAKMIP2 ST6GALNAC5 TNRC6B FAU TECPR2 NEDD9 MICAL3 SGCE CLSTN1 MARCKS DNAI3 CCDC122 YPEL2 WDFY2 COQ8B SHPK PNPLA7 DOCK7 ZDHHC20 SLC44A1 COL9A3 AP1S2 HSD17B3 ZFAND3 GNB4 RASAL2 PACS1 ARVCF ACO2 LNX2 CTTNBP2NL DNAJC7 CD99L2 TNRC6C NFASC DLD FOXN2 ZNF559 SUPT3H DRP2 INTS4 CAT SRGAP2 LPIN1 TXNRD3 RABEP1 RAB8B FMN2 RAP2A TALDO1 SH3GLB2 STK32A ATP1A2 ARHGEF16 COL12A1 SNX24 CMTM6 DNAJB12 GPD2 MCF2L2 ALK CDC73 SH3BP5 CYP7B1 C12orf76 OMG PRKCA PARK7 PRKN CHCHD3 PDCD6IP UGT8 MAX FN3K CD22 PRDM16 RAB20 DBF4 SELENOI RAB40B RGS12 RADIL SELENOW ANKRD12 NLK RPL37A RPL15 MAG SAP30BP RMC1 ME1 SLC25A40 TSPAN14 TOX PISD SYNDIG1 TRPV1 TCP11L1 ORC5 HKDC1 RPS13 AK5 PHACTR4 ZDHHC8 CNKSR2 HMGXB3 C19orf12 NUDT21 TAB1 TMEM192 ABL1 LTN1 USP16 CTNND2 TBC1D14 TTYH2 TPD52 CPM ABCA1 ITM2C MPDZ TMEM123 TRAK1 NOTCH2 SEMA6C PEX5L USP6NL CTNNAL1 DAZAP1 ERBIN RDX BACE2 MEGF9 NDUFA10 SFMBT1 ZDHHC14 LRRTM4 CRYBG3 LRRN1 RASGEF1B DEPDC1B ARHGAP18 PTPRU LIPI FA2H RPS15 TNKS MGAT3 RCAN1 PRDX6 CPEB4 PFKL ATRN ZNF736 ZSCAN5A MTURN SSR1 DYNLL1 TCF7L2 LCORL KAZN NES DPY19L2 SAMTOR AMFR CLIP4 KYAT3 ARHGEF9 NOTCH2NLA PACS2 SCGB2B2 CEP78 PARD6G TECPR1 SLIT1 BCAT2 S100A6 CR1 ALS2 NUB1 CPPED1 GANC SOX10 NDEL1 ZZZ3 LMBR1L ELMOD2 ATP8A1 AASS TRPM3 BICD1 CCDC59 MAP4 METAP1D IGBP1 ARHGEF28 SLC12A2 MT-ND5 OXR1 ZBTB46 SECISBP2L INTS10 LIN54 CDKN1C PRDM2 CSGALNACT2 VAT1L DYNC1LI2 DGKB GRAMD1B TOM1L2 SVIP CRTC3 EPB41L4B ZNF644 PAK1 ZNF439 CTXND1 TSEN15 PKP2 LGALS1 IL16 PCSK6 PAQR3 OAF PIKFYVE ACSS3 ITFG1 PEBP1 BORCS5 COL14A1 NKD1 SRRM1 RFTN2 GLUL CSTF3 DNAJB2 TNFAIP6 TMTC2 RHBDD1 PPIP5K2 BRCC3 MFF AOAH PTBP2 SMURF1 SDHC SPARC SCYL2 CNNM4 CAMK2B NDRG1 GMCL1 UACA C11orf65 ADSS2 TRIM2 URB1 ARHGAP12 CCSER2 RNF8 BMP8B CYB5R2 TSPAN5 SAMHD1 STARD9 ANKRD23 EVI5 ENPP2 IL1RAPL1 MAGI1 ERC1 FEZ2 DLC1 ADAMTS16 RASA2 CHLSN ANKMY1 PLEKHG5 WBP11 LAMP2 RNF2 PRNP HMGXB4 ANGEL1 TARDBP GLRA2 ZCCHC17 STON1 MYL9 GALNT2 ZNF706 ARFIP1 STON2 PLEKHG3 ACER3 ZNF529 EXTL1 KANK1 CDC14B MARF1 PTPRS FBXL18 LAMB1 CNGA1 CCDC93 NPC1 TOP2B PPP1R9A EHD4 DISP1 SGK3 TMTC4 FXYD1 TM7SF3 NLGN4Y GAS2 MICU1 TBC1D9 PI4KA CAB39L DCBLD1 ARHGEF40 SORCS1 SPTLC3 LSAMP FADS3 ST6GALNAC1 ADIPOR2 DYNLRB1 HK1 CTSD GPM6A BMP2K SLC16A4 SLTM GFRA1 NCBP3 C1GALT1 PSMF1 PIGK DPP4 SV2B FARP2 CD47 SEMA4C B3GNT5 GRM7 SKIC3 FAM227B PLET1 SLC25A17 TARS3 OSBPL1A NIPAL1 PREP KATNBL1 ZC3H12C NAV3 NDUFAF6 PRELID3A EXT1 ANAPC1 FMNL3 MAF RELN KIF1B CDH1 UST PTPN4 NUP205 MPV17L AGPAT4 B4GALNT3 ARHGAP31 PAAF1 MCTP2 ALDH7A1 TXNL4A LHPP MXD4 SDK2 ZNF708 ATXN1 FRMD1 ARHGAP8 FILIP1 PRKD1 OTUD7A MBNL2 ZSWIM6 CFAP70 FGFR1OP2 POGK FSTL5 TYRO3 RGCC KIF13B FAR1 KDM7A SRPK2 PRX RNF130 NRG1 TRIM66 LRRC8B KLHL7 KCTD12 RGS7 TMCC1 SSH1 LARP1B TMEM98 XPR1 TEAD4 ZNF507 XPO7 NPIPB4 SHQ1 SHISA9 PTAR1 PLAAT3 PPP1CC MBOAT2 STK10 PTPN14 PALS1 SERINC5 RPSA TMBIM6 MEIS1 PKD2L2 MLIP TBC1D5 SLC27A6 SP4 LYPD6 UFL1 WBP2NL ARL10 OR2AT4 ITPRID2 ANKMY2 MAPK8 BTAF1 DTNA EEF1D STAMBP WNK2 ZNF608 CNPY2 DTD1 PSMB7 TCHP ST13 GATB PCDH7 PPP2R3C FBXL4 CEP152 KLHL32 LRRC7 PLCB1 ALG6 UBAP2 FUT8 AP4S1 PIGU PDE7B STARD3 SH3TC2 FMNL2 TNS3 ANXA4 FRYL NTF3 P2RY12 FIGN ANKRD26 INSC SLC9A3 NUBPL ZDHHC2 NEURL1 SPAG9 NUDT5 CLASP2 SULF1 LDLRAD3 GASK1A PDZD8 IDH1 HMGA2 SUDS3 MYH10 BTBD8 DAG1 UBE2G2 GDI1 BACH2 DCLK2 ITPKB QSER1 PRRG4 CATSPER2 ACSL1 DCBLD2 LGALS8 SERPINB6 TERF2IP GPHN SLIT2 DMXL1 BRWD1 GCNT1 LATS2 ERGIC2 AGBL3 CLPX EPB41L2 SLC25A29 SLC36A1 GET4 SANBR CNTF ZNRF2 ADGRG6 ACAP1 CADM3 SOX4 CACNA1A BCL2 TANC2 BBS2 FAM178B ACVR2A USP46 SDC3 YBX1 POMGNT1 CAMTA1 TTC8 RAP1GAP NSD2 GTF2F2 AOPEP ADHFE1 GABRA2 ARL3 KIF21A GTF2I IFRD1 PPM1F PPA1 KIF19 MINDY2 RPL38 MCMBP SLC35E3 SNRNP70 PPP4R2 CPHXL2 MAST2 BCAR3 S100B LCTL ABCD3 SNTA1 PLXND1 ITIH5 UBC EML5 PALS2 SKA2 PC INTU PELI2 XKR6 CDKL3 IGF2BP2 GSDME ICE1 PLXNB3 FAM169A SND1 R3HDM1 SRGAP2C JHY RAP1GDS1 ELL2 GAREM1 MYEF2 PLEKHG2 RGS11 KCNK12 SLAIN2 SBF2 DIP2C COX19 ASPA SHLD1 ITSN1 FRMD3 HAGH POLR2F UTRN SNRPB2 FBLN5 STX6 RAD54L2 C12orf60 IL3RA CD59 CLIP2 SFSWAP SORT1 ARHGEF12 ANKH WASHC3 CAPRIN2 MALRD1 THAP6 MOB1B TRAPPC13 PLXDC2 FXYD6 TBCD TTC21B PHLPP1 MAGI2 LRRTM3 FHIT ZNF652 MRPS6 AQP11 SET IQGAP2 NAV1 SLC35G1 SAMD12 DDX17 ZBTB37 AVEN CDH20 FSD1L TEX2 MEMO1 NAP1L4 MAN2A2 DPY19L4 CNTRL SEC24A WWC3 ATP10B ARNT2 METRN LAMP1 DIXDC1 ZNF518A RAB11FIP2 AURKB ATL1 ST6GALNAC2 DUSP15 PCBP4 PPM1B SPTBN5 ATG4C FAM234A PPARA TTC28 FRMD8 TMEM168 LITAF ZNF276 VAC14 POGZ RNMT ARHGAP26 HECTD2 TRAPPC12 VIM MBOAT1 VOPP1 ANKRD30B RPS6KA5 FOLH1 CSAD TXNRD2 SAMD8 RPS29 LIN52 FNTB SH3D19 RNF103 FNTA MTHFD1 HSPA12A LMTK1 VWA2 ZHX2 ZNF493 CARS1 EXPH5 TOMM7 OGFOD1 SEPTIN3 PIP4K2A PPFIA1 EEF1A1 MAMLD1 ARHGAP24 POLA1 ANKRD36B WDR86 RAI14 CTNNA3 CMC2 NAV2 TAFA5 CRACD EGR2 EEFSEC PTPDC1 PRRG1 CDC42SE1 MYO9A FBN1 OTUD7B ADAMTSL1 MLYCD MAP4K4 SEMA3B RBM11 FHOD3 NR4A2 COA8 TEAD1 ABITRAM GPR173 BRI3 ARHGEF10 UBXN4 SYT14 QKI ZNF528 KIAA1549L AGO1 NAF1 PITHD1 RPL28 TMEM245 ANKRD13A ACSS2 TLN2 MAP1LC3A FAM177A1 LRRC28 CUX1 RPS16 SUFU AK9 CALM2 PGBD5 PI4KB PCMT1 NPIPB5 SYNE3 RHBDF1 ECHDC1 FYTTD1 SNCA KCNA2 MMP28 DCUN1D2 PKIA SEMA5A RPRD1A MRS2 TRAPPC10 TTC3 FAM53B PSMG2 PFKFB3 TADA2A SGCB CLEC16A SEL1L3 ZKSCAN1 ADAM10 LURAP1 PTEN EMC3 MACIR ANXA3 DCUN1D3 ZMYM2 CDK5RAP1 CEP97 RTKN ITGA2 SEC14L1 TPM3 EEIG1 GLDN CD55 ARHGEF37 DBT MMS22L RMND5A TIMP2 KIF1A PMP22 TENM3 INPP5F PKNOX1 CADM4 EPM2A DIS3L2 RHOBTB3 C1orf52 GFM2 ERBB3 TMEM132C ALAD ZNF462 NT5DC3 TMC7 RIF1 ATM GAS7 UCHL3 ANKRD10 INF2 TARBP1 SERPINB9
Column: 41467_2025_62964_MOESM5_ESM.xlsx-mySC-gene

Genes (1156): C12orf56 SPIRE1 DISC1 BMP2K SAMD4B TUBA1A RPL5 ST3GAL5 LPL PPFIBP2 LPIN1 BKGD PHF12 ARHGAP15 HNRNPK PDZD2 CMTM6 ALDH1A2 DNM3 COL5A3 PEBP1 C11orf58 COBL DYNLRB1 ALDH3A2 ARHGEF40 MLXIP FOXN3 NRN1 TLN2 SAMHD1 EDIL3 PPP1R1C PPP2R3C LRFN5 ARHGEF10 ABHD12 VGLL4 RDX PIK3IP1 PTEN PUDP MT-ND2 KCNH8 ZMAT1 ANKRD30B TRPM3 BRCC3 LRP1B ETS1 SH3BP2 CAB39L RASA3 FA2H GNB4 EGFLAM RTRAF PFKL SEMA6D NAPEPLD ANKRD23 NLN MBOAT2 TOB2 RNF220 MT-CYB NEK6 ACSS1 MICALL2 ZNF75A BACH1 ST6GALNAC3 ABL2 LRIG1 ANKRD36 SEMA5A TMEM184B OGFOD1 PPP4R2 FBXL18 KYAT3 MT2A ANKRD28 EIF4H EEIG1 PIK3R1 RBMS2 PLEKHA1 BCKDHB NRDE2 DSTYK SWT1 PRELID2 ASAP2 BICRA INSC CALM1 GPM6B XKR4 SSH2 LMBRD1 STS LGI4 RPL10 AZIN1 FOXN2 SBSPON LYSMD2 SAMD5 CTDSP2 SELENOW ZFAND6 NEGR1 RPS14 SCRN1 CIT NUCLEOLIN APLP2 RPL35A SH3RF1 PRIMA1 SLC35D2 PDE5A HSPA12A EPB41L2 STAMBP ARHGAP24 TULP3 RPL13 LRRTM3 COL9A3 NFKB1 INTS10 GXYLT2 TET2 ANKRD10 SLC35E3 TNRC6C CREB5 PMEPA1 LAMB1 WSB1 ZXDC HSP90AA1 FAM168A ZNF274 GALK2 RPL35 IVNS1ABP ATOH8 ME2 CCDC149 MRPS6 ASPA GGT7 AK5 TRAPPC12 PDE4DIP ST3GAL6 GEMIN8 TMPRSS5 TSC22D4 KCTD3 ZMYM5 AAMDC TGFBR2 MAP1LC3A RPL24 TET1 KIF16B FHOD3 CANX ACSS3 FAM53B DOCK5 WIPI1 PRKCA ZMYND11 ALG5 ANGPTL7 IFNAR1 BCL2 FMN2 TSC22D1 CYP2U1 ATXN7L1 PSMG4 EPB41L4B RPL37 TSPAN5 CMTM7 TRIM24 SH3D19 SLC35F1 GTF2H5 CRMP1 ERBIN TBCB RGMB CEP44 NUDT5 PSIP1 TERF1 ALG14 FNTA SYT10 SEMA4B SYBU MAP4K5 LONRF1 DIP2B GRK3 ADHFE1 TANC2 SRGAP3 CLN8 EEFSEC LRRC4C CADM1 WIPF1 POLR2F RPS3A ARHGAP39 MINK1 CLIP2 FGF2 RPL7 BTD HSPA5 DCAKD ZFP90 MAP4K4 NAA15 CBX5 PTPN13 CALM2 MT-ND1 ARHGEF12 NR4A2 EGFL8 KHDRBS3 AHCTF1 CFAP70 LRRC58 DST CIBAR1 UST VPS35 ELMO1 RPL3 INF2 FBXL4 AFAP1L2 CLASP2 PMP2 B4GALNT4 IVD AUH MT-ND3 MXD4 XPOT CNIH3 EPHA5 DNAI3 SRP14 ARAP2 KIF13B BHLHE40 LIN52 HTRA1 WASHC3 MAP4K3 RARRES2 PLP1 KLHL29 ZMIZ1 PTPRF CNTNAP3 CEP170 SATB1 GAS2L3 SERGEF GSE1 EIF5B NPAS3 IQGAP2 STEAP1B SELENOI CTNNAL1 ZNF559 YEATS2 CD63 KCTD12 RTKN GRB14 RDH10 TNFRSF19 MMP28 ASPH KDM4C ZNF397 COL5A2 NCOA2 EHBP1 RCN2 TMED10 NLGN4X GNAI2 RPL32 DNAJC7 SRGAP2C MT-ND4 ANXA1 PDE9A DUSP6 MYO1E FXR1 L1CAM RALGPS1 VIM CAPRIN2 NRXN1 SUGT1 MT-CO2 ST6GALNAC2 UBXN2A MAP3K3 DUOX1 ATF7IP2 KLF6 FADS2 ITGB1BP1 RASSF4 RAPGEF5 SMIM8 SNTB1 COL14A1 PPM1K MAL MEGF9 HYCC1 TMEM117 LGALS3 METRN N4BP2L1 NTM UGT8 GALNT18 RAB11FIP2 INPP5F PIP4K2A ARSG FRS2 FAR2 TRIM9 LITAF RGS7 SLC27A1 CUEDC1 DOK6 ABCA8 CYP4V2 GLCCI1 WDSUB1 RARB RPL21 GPSM1 PURA YWHAB ABAT AHR ASCC1 AKAP7 DLGAP1 EIF3F PLPP1 PLCB1 MATN2 HLA-DRB1 COL27A1 TRABD2B IFT88 ST6GALNAC5 CLU DICER1 KLF9 CHL1 GNPTAB CAP1 STARD13 TNRC6B KHDRBS1 ARHGEF28 DDX60 RPS6 SUN2 CEP97 ARHGAP5 PKIA DCBLD2 ZNF644 LRRC8D PLLP IL34 CLMN SHISA9 GULP1 ZNF621 CBFB ADD3 SEC62 RPS29 COMT OTUD7B AASS ATL1 PACS2 TPT1 ALK PRKD1 ZBTB44 PAPPA RPLP1 FAM177A1 FAM135B PDE1C NEK1 RPL36 LCOR TTC21B BCL9 RXRG CRYAB RMDN1 SDK2 ARHGEF37 SPHK1 GPR155 LRRTM4 NKAIN3 SFXN5 ERGIC2 FRAS1 TUBA1B NRXN3 WWP1 CYB5R2 EIF1 ADGRG6 ALDH1A1 STON1 EPC2 PCSK2 RETREG1 MCCC1 KIAA0232 TMEM245 EFCAB13 POLA1 LPAR1 CEP350 PPDPF DIXDC1 GLRX ZNF708 AMFR FYN IFNAR2 EID1 ADAMTS9 PCGF3 BTBD3 NOD1 CTSC SHROOM3 EPHA6 LRMDA UBAP2 PTPN12 CPEB3 PLCH1 PPARA TMEM232 NBEA PTPRE FNDC3A ABCD3 PHC2 ARPP19 RPS7 PRDM16 LRRC28 BBS2 TCF7L1 TAB2 BIN1 TTYH1 NACA NRG1 EGR1 CRYL1 ADGRL3 CAMSAP2 XPO6 XYLT1 IRF2 SECISBP2L TLE1 PTPRZ1 CLNS1A LEPROT RPL23A TEAD1 IL1RAPL2 ILKAP NAA25 SHOC1 CPPED1 FRMD4A RAB3GAP2 JAKMIP2 RPS6KA5 PCMT1 TARS3 PLXDC2 PCTP HMGA2 CRADD CEP63 CAMK2D METAP1D LTBP4 SETDB1 RPL34 PMP22 ITGA2 STARD9 ARFIP1 S100A11 MTAP ZBTB20 FAU SCN3A ACAT1 ZCWPW2 TSPAN15 SOX10 MSL1 FTL TMEM176B CORO2B FAM78B GRIK3 SORCS3 USP6NL SLC5A3 B2M DPYD RNF130 ATP8A1 BMP7 TMSB4X FADS1 GNG2 TOP6BL RPS10 BACH2 MACROD2 SLC24A4 PRSS48 VWA2 PRNP PLCE1 MARCHF1 RPS15 SLITRK5 GPR173 RPL11 UMAD1 CDH19 CTXND1 S100B GLI3 SPARC NFKBIA SERTAD2 CDH2 KATNAL1 PPP2R2B CCDC18 FSTL5 NOTCH1 CHPT1 NUDT3 ST3GAL4 RPL38 MPZ PCGF5 EMP2 ITGB8 TMBIM6 DMD CD59 BCAR3 FDPS TMEM178B STK10 MALRD1 AGBL3 RPL22 PAQR8 TPST1 BCL7C ZBTB38 STK32A PCDH10 CKB THRA MTR FRMD3 ARMCX4 TRIM13 CCSER2 CYP27A1 SCRN3 ADK MAML3 STRADA FOXO1 ERO1B VPS13C RPL30 SH3PXD2A FRMD6 MET IGF2BP2 CCDC191 LMTK1 LRRC1 LSS ARL3 CCND2 ADD1 MUSK CYP7B1 RPL15 PAAF1 CERS4 ITGB4 PTN SERINC1 PLEKHA7 GLTP GASK1B ZNF395 GRIN2B RFTN2 ZNG1E SLC44A2 SEMA3B HHAT RPS27 ZSCAN30 CADM3 GRIK2 CSTF3 ANKRD50 PLEKHG3 MAF PDE4B PTRH2 PIEZO2 KITLG LAMA3 APCDD1 SUPT3H ANKRD33B ENDOD1 TAFA5 MFSD12 CIITA RECK DHH TMEM258 GFRA1 NDUFAF6 CNKSR3 FUT8 SP4 GPC4 AQP11 PDK4 KLHL13 PYGL OPCML SVIP SERPINB6 BIRC3 SLC16A12 CADM4 GALNT2 MVB12B TSBP1 RHOJ CST3 NIBAN2 NCAM2 COL28A1 ARPC1B ACO1 PRPSAP1 ARHGEF26 RNF103 TAOK1 MAPRE2 LAMP2 PCDH17 APBA1 ZCCHC17 PWWP2A CPNE3 ITGAV SAT1 RPN2 DYNC1LI2 TTC39C SLC25A29 WARS1 ZNF516 MRPS28 NUBPL ANTXR2 ATP10B LARGE1 COL5A1 HSP90AB1 SNX30 SGCB ACTG1 SLC16A4 NXPE3 IPO8 CYREN NUCKS1 CTNNA1 PRMT2 KAT2B PSAP SUMF1 RERE NDRG1 UBE2E3 SELENOP SCN9A PRKN SDK1 CREM SIK3 IFNGR2 RPLP2 ADAM23 TMTC4 CNPY2 NMNAT3 RAB31 ZNRF2 LRRC8B RELN NID2 RPS8 CLIC4 FAM227B AHNAK ZNF706 JMY LGR4 CXXC5 ANXA2 ITPRID2 SLIT2 MOSPD2 NTNG1 SIL1 FAXDC2 ABCA1 FAM171A1 FHIP1A CLCN3 DOCK7 UPF3B PREX1 PEX5L TRPS1 MTCP1 SPAG16 AP1S2 ZCCHC24 RPL19 ABITRAM ASTN2 VGLL3 FTH1 PLEKHA8 SNX24 CC2D2B PCSK5 PAQR3 HADH NAV3 KIAA1217 RASEF ADIPOR2 GALNT17 RGCC UBC RGS12 KIF1B P2RY12 ATP1A2 RPL37A CCNH CTNNA3 IFITM3 PCDH9 EMC3 C1orf198 SCD MT1E DPY19L2 POT1 THAP6 MAP3K4 RASGEF1C IRS2 ITPR3 MAMLD1 NEDD4L MBNL2 TMEM123 SMS TTLL7 PTAR1 SPEF2 CACNA2D1 MT-ND5 PCDH7 GAS2 FAM149B1 RHBDF1 PPP1R9A NASP ERBB2 GRB10 LHFPL2 MTSS2 SKA2 ZC2HC1A DEPTOR ZNF536 DIS3L MICAL3 PRSS23 MTURN ALCAM CD81 KSR1 SPATA6 PTMA BCAS1 STXBP1 RIF1 HSPG2 ID4 NDST1 ACP6 NAV2 ZNF503 EEF1A1 TGIF2 STMN1 ECE1 TENM3 SHMT1 RPS28 SH3PXD2B CTDSPL2 SNCA RPS4X FMNL2 MPP7 C12orf76 KANK1 TANC1 GSAP THSD7A AKAP12 SCCPDH NAALADL2 PDE8A NRP2 SOX6 RGS9 KCTD1 ARHGAP26 QTMAN UXS1 GTF2F2 ZEB2 RPS27A ATP11B IL1RAPL1 PGM2L1 MTMR10 CADM2 SOD1 NTRK2 GPR137B DAG1 CCDC7 RPS23 H3-3A CNTN1 PPP2R3B NRCAM PSMB7 LRRC8C RPL18 H2AJ ABCA2 BICD1 LAMP1 SPTBN1 RPL14 TNNI3K PXK XPNPEP3 MT-ATP6 CDH6 PTPDC1 TOX TMEM255A GIT1 PDGFD EVI5 ZSWIM6 CLSTN1 FIGN RPS11 PLAG1 ANXA5 ZNF462 RAP1GDS1 WBP2NL TCP11L1 ANK3 PIGC SCN7A FGGY NRBP2 SORCS1 RPS13 CHLSN SPATA13 ME3 CTDSPL CSGALNACT2 P2RX7 TMSB10 NUDT4 HLCS CHD7 ATG10 GAPDH KIFC3 TMTC2 SGCE MAN2A2 PSMG2 TOMM7 HLA-DRA KIF21A IGSF11 MT-CO3 GMPS BEND7 SMIM5 SUFU FADS3 FEZ1 PTPRJ DUSP16 LSAMP ARL17A PON2 TSPAN8 RUBCN NIM1K RPL9 SLC4A5 GAS7 FREM2 NKAIN2 LAMC1 PKNOX2 KIAA0825 MCF2L2 SEMA6A DLD CNP RBL1 TMEM132B ITCH CEP85L USP11 RPS18 PPFIBP1 S100A10 LATS2 EPRS1 ARHGEF6 PIGU GFRA3 ZNF638 TMOD2 VWA1 KIRREL1 MRPL19 SEPTIN10 ITPK1 CELF2 CTSD RHBDD1 IKZF2 CHKA AKAP19 C11orf65 ZNF608 AGAP1 MGAT4C FXYD7 RPP38 HIBCH FAM76B GLIS3 DYNLL1 KCNMB4 HLA-C RPS12 SGMS1 DIP2C CUBN RAP1GAP2 PCBP4 RPL28 GPC1 PLEKHA4 PAXBP1 STOX2 ASXL3 PLAT S100A6 RALBP1 DNAJC9 NIBAN1 HSD17B3 RPL13A SHC4 HIVEP3 NCAM1 CDHR3 OMG TGOLN2 MAP4 DTD1 DMXL1 KIDINS220 ZBTB7A DAB1 CHST3 MARCKS RPL27A LIN7A FAM228B MYO5A KIAA1549L LRAT ALG6 VPS37B ART3 LRSAM1 ERBB3 PPCDC FXYD1 RABEP1 TOM1L2 PLAAT3 CD74 MBP APP NR2F1 GBP2 IFITM2 SYT14 FRMD5 FNIP2 SRGAP2 GDAP1 LYRM2 TLE3 SESN3 MACROD1 PPP4R1 FOXJ3 GATM MT-ND6 NEURL1 CCND1 PI4KB ADGRB3 CD9 ATXN3 SET QKI PTPRS DHRS3 CLIP4 MSH6 NPC1 DPY19L3 SYT11 IL7 SIPA1L2 TERF2IP LGALS1 SRGAP1 CCDC146 GNA13 BARD1 SYNE3 ZC3H12C IPCEF1 MINDY2 HDAC4 LRCH3 FERMT2 H3-3B NIPSNAP2 ZNF146 SEPTIN9 CNN3 HPS5 ADAM10 PNRC1 ESRRG SLC9B1 ZNF236
Column: 41467_2025_62964_MOESM5_ESM.xlsx-nmSC-gene

Genes (1378): NCAM1 SORCS1 ERF ABCA1 PXK RRAS2 AP2A2 NASP SPP1 CCSER2 GNG7 TMEM120B TTC39C GCNT1 DIS3L2 SLC27A1 SYNC JADE1 HSP90AA1 CCND1 AKAP12 MAP4K5 AGFG1 ITCH RUNX1 NUDT3 KHDRBS3 ZCWPW2 LSAMP CUX1 CBX5 WDFY1 OTUD7B TRDMT1 ASAP2 FOLH1 SLC7A10 NRXN1 WIPF2 DMAC2L ADCY8 MAMLD1 DCAKD IGF2BP2 CNPY2 NTM FAM228B AFF2 RAB40B TRIM24 HHIP MTCL3 CASP2 RAB4B DIP2A GNA12 GXYLT1 MICALL1 BCAR3 ZNF697 PMEPA1 TANC1 CAPRIN1 ITPK1 CLNS1A REST SGCE NAPEPLD GCLC GATM H2AZ2 CMSS1 STPG2 MAPK4 PTPDC1 RPL7 TALDO1 XKR6 GNPDA1 BTBD3 IFRD1 ZNF106 VIM NREP IFT88 AGAP1 STARD9 STEAP1B MAL POLR2F SLC3A2 SMARCD1 NSD2 MCF2L2 CLN8 EFCAB11 FGGY TAB3 EVI5 FMNL2 CDC42SE1 GANC FAM3C MOSPD2 OSBPL3 STOX2 SAXO1 BMP6 RPSA PPP3CC TRMT11 CD9 GRIK1 NIM1K RUNX2 NMNAT3 MAP1B ABHD12 MEGF8 FMN1 AQP11 AGPAT5 COL14A1 KHDRBS2 SPCS2 ADD1 MAF DNAJB4 ENO4 RHBDF1 NRBP2 TARS1 BZW2 ZNF706 CYFIP2 DMXL1 PDLIM4 RNF130 ARRDC4 FBXO21 TMEM178B HDAC1 POPDC3 PRUNE2 ARL6IP6 FAM234A SLC4A5 BRI3 GNL3 RGS12 BCL2 TEK MTSS2 BEX3 GGT7 PKD2L2 TAFA5 FTH1 DAP ITGAV CRYL1 RNF150 TAOK1 EVC NDST1 PRPSAP1 EIF3E MTBP FBXL4 ERO1B MARCKS GPM6B IL1RAPL1 RPS15 PRAG1 PLP1 PLA2G4C S100A10 EXOC7 GDI1 TLE3 TRPV1 MRPS5 EFL1 HMGN1 ZNG1E ERBB2 RCAN1 PTN PPP2R2B APBA1 PLEKHA5 TMEM140 HMCN1 IFITM10 ANKRD13A LCORL DCTN1 SEMA3B CROT PARP8 SLC20A1 CHD4 STXBP5 TGIF2 TMOD2 NRG3 MACROH2A1 MEAF6 HSPA5 PTPN12 PLEKHA1 CMYA5 ARSK SYCP3 ADAMTS7 SLC27A4 TIMP1 PGRMC2 SOX4 PYGB SEMA3C MED15 ABTB2 MAX GRK4 GPR173 ALG6 LRP12 IGSF11 ZZZ3 PIEZO1 UBC SPATA13 HSPA12A PLEKHM2 PWWP2A SCRN3 FHDC1 VAPB ST3GAL6 PIGC REDIC1 PSMD11 IL1RAPL2 FEZ1 PIGU ST3GAL3 CSGALNACT2 MBP ATXN10 PTAR1 ME3 AK9 GOLGA2 ABCB9 GSN MTURN NKAIN2 KAT2B POLB TMSB10 TMEM232 TRIM13 HEPH HS2ST1 ABCA2 CLIP2 SAMD4B SSH2 ABLIM3 SIPA1L2 FYN SH3RF1 ABCD3 TBL1X RPS6KA3 PIP5K1C SERINC5 BTG1 CD63 CAPS CDC14B CCDC146 RPS29 TMPRSS11D SERPINE2 IAH1 NEDD1 SP4 GALNT2 PRELID2 FEM1C PRELID3A ANXA2 PITPNM2 CRADD ARHGAP23 GALK2 SIL1 STK40 DOCK7 GLDC SLC35E4 CDK18 PSMG4 MAPK6 AGPAT4 SAP30BP NPAS3 GASK1B LIMS1 SLFN5 TRIO IPO8 JARID2 MARK3 CD81 ACSF3 WSB2 PLEKHM1 GDAP1 MBOAT2 ERBB3 ITPRID2 SPIRE1 PPM1B TIMP3 INPP1 ZNF644 DGKZ MTAP CREB3L2 INSC CMTM6 JUN RBL1 HPS5 CHL1 CDKL3 NT5DC3 PLLP ENTPD7 CDH6 MMP17 CUEDC1 QTMAN ZFYVE1 ZFYVE28 BCOR NDFIP1 CYP7B1 ZNF274 ABHD6 KDM4C FSD1L SLC75A1 PDE8A LGALS1 AGK TFAP2A ANXA5 SLIT2 FABP5 MSH4 ZCCHC9 FTL CRACD SOX2 HIVEP3 UBA1 ZNRF2 PPP2R2A DNAJB2 CTSC TNK2 ANKRD28 COL5A1 AGPS PDAP1 DOCK1 DRAM1 SPATA6 ZCCHC14 CDH19 CIBAR1 FN1 NOD1 INSYN2A ACADVL ALDH1A1 ZNF708 TENM3 TUBB PKN1 DENND5B KRCC1 RALBP1 FBXL18 NFKB1 ATP2B2 CLCF1 NRP2 VAT1L GALNT17 PCBP3 TPST1 UBXN2A PKNOX2 TULP4 COL12A1 ARHGEF10 ADGRB3 RPL18 PPP2R3C PLEKHA8 UBL3 KYAT3 LIN54 PREP GTF2F2 GLRX CYLD SCD TANC2 DGUOK SHTN1 RASSF4 TMEM117 CDHR3 PLAT NAV3 SLC35F1 CEP97 ZSWIM5 CTSD CFAP299 ARHGAP39 FAM219A KCNE4 EFNB2 AKAP9 DUOX1 NEDD4L ATP6V1B2 OLFML2A SHFL SNTB1 CFAP70 CDKL5 CRCP PEBP1 CNR1 LRRN1 SLC15A4 COQ4 DOP1B MAP3K13 CAPN2 TOP6BL GPX4 BAIAP2 BEND7 SHC4 CNN3 N4BP2L1 PDE4B TBCEL NCK2 NTF3 ZNF536 BLOC1S6 SRGAP2 TAB2 UBASH3B SLC25A29 PARD6G FAM76B RGS20 ANK3 DUSP16 GAP43 MAD1L1 MYO9B PCDH7 DYNLRB1 RAP1GDS1 CCDC92 CCAR2 KLHL4 AGBL3 MAML3 PLEKHO1 SPOCD1 PACS2 CDYL RPL35 ADGRG1 EPB41L3 CRYAB FAM20C SDC3 VDAC1 MARK2 UPP2 MMP24OS TMPRSS5 RILPL1 BICD1 INPP5F SMYD3 RASAL2 CHKB UBE2R2 SH3PXD2A POC1B LARP1B PLAG1 EDIL3 ARHGAP24 PLK2 NEK6 RAB10 PPM1D ZMAT3 TEX2 PAXBP1 FOSL2 DPY19L1 WDR47 SPPL2B UGCG STARD3 CAPRIN2 KIF13B RORB SPARC SAMD5 VEGFC PPP1R9A MAP1LC3A TMEM132B UBE2V1 ONECUT1 CLIP1 IFT122 MOV10 MXI1 YWHAQ HMGXB4 S100A6 XPO6 QKI ATP1B1 FAM184B TSPAN9 PLEKHG4 HSP90AB1 PTPRZ1 CAPN5 CYB5R2 ATP2C1 PRKD1 ITPKB ZMYND11 COPS2 GNG2 SCCPDH RPS27L RNF217 NTNG1 BCL9 MFSD11 PRKCA ZNF267 ERBB4 SET GFRA3 PMP2 KRAS POPDC1 STAMBP PSMA7 CBFB WIPF1 INPP4A VMP1 PEX5L DPY19L3 TTLL4 TRABD2A IQCH ETS1 KCNB2 SLC25A53 BRD10 SREBF1 SPRY2 FGF13 TRAF1 GRIK4 BCL7C ZMYND8 CYP27A1 DLC1 LRRC8B DPP9 ROBO1 KCTD1 ACSL4 ZBTB44 TTYH2 TOM1L2 EGFL8 ACKR3 USP11 LHFPL2 FRMD8 CTNND2 GATAD2A CEP152 PPP2CA FNIP1 IGSF21 MDFIC LENG8 DTWD1 CADM1 RND3 SRP14 GNA13 ANKRD50 NXPE3 DNMT1 MOXD1 TDP1 RAB11FIP3 PAPPA BCAS1 S100A11 SEPTIN10 IL6R SYTL2 CTNNAL1 ADAM10 CSNK1E CYP51A1 LRRC4C RABGEF1 TSC22D1 FAM78B SLC23A2 COL27A1 CIC MIMS2 DCBLD2 CPPED1 DNM1 ALK ZNF236 TSPAN15 ZNF462 GDNF GFRA1 RHOBTB3 CAP1 TMEM59L ZNF608 MDK FBXO32 SEMA3E KDM4B ZCCHC17 ZBTB37 KLC1 MSANTD3 HSP90B1 LAMB1 ASPHD1 SPAG9 LAYN ANKRD23 COL8A1 SEMA3A ZFYVE16 ITGA3 SBNO2 SCARB2 USP6NL SMC5 HTT XPO1 CPEB2 PMP22 KIAA0319L UQCC5 FGF5 GSE1 PRDM16 ZNF397 CSTF3 NAALADL2 AUH ABCC5 MTUS1 THSD7A COMT MAP4 SPIN1 NUDT4 NEURL1 HPCAL1 FMN2 DUSP10 HK1 GAPDH CHKA DYNLL1 ARPC1B RPN2 CNKSR2 BSG PKIA TIMP2 LRRC75A RFTN2 EEF1A1 MACROD1 LITAF SUPT3H ZNF516 GTF2IRD1 IVNS1ABP CANX ATP10B CTNNA1 DCTN5 CARM1 GFRA2 ACTG1 GEMIN8 SIK3 PPP2R3A ADK DMD NKAIN3 USP13 CCN3 KIF21A PYGL VGLL4 MINDY1 SEL1L3 KIAA0513 TMEM168 PLXNB3 TMED10 FOXJ3 SLAIN2 TARS3 GULP1 COBL NUP188 HSPG2 AKAP6 P4HA2 NAPA RACK1 ROR1 ATF3 SRGAP3 CUBN CMTM4 ATRN TRPM3 PLD3 SGK1 OPHN1 HP1BP3 ENDOD1 SLC44A1 ARRDC3 TUBA1B P2RX4 RAD54L2 PLOD3 VPS26C ZC2HC1A DOCK3 CSNK2A2 TOX PDP1 GNPTG ZSWIM6 SNX13 FAM53B ZNRF3 SLC35D2 MSI2 THBS2 SYNGR1 ANXA1 TOMM7 GLTP ERGIC2 NES RPS6KA5 RNF220 ADAMTSL1 LGI4 CDH4 PSMB7 SLC25A28 PFDN1 B4GALNT3 KLHL3 C12orf76 SDK2 UBE2O DAB1 ITPR3 TMTC2 TXNDC15 KCNH8 CTNS BICRA KIF26B RETREG1 PSAP ME2 LRAT ABCB5 MAN2A2 PFKFB4 NGFR ADCY6 MRPS28 NIBAN2 P2RY12 LAMP1 BTG3 CRLF1 WDR86 RO60 NQO2 KMT2E MCAM KIF13A DIXDC1 MFSD12 TSHZ1 ANGPTL2 RASGEF1C SCHIP1 BBS2 ARHGEF4 MTHFD1L RASA3 UXS1 NALCN ARID1A TMEM87A GSAP YJU2B SLC19A2 SHOC1 MATN2 ENTHD1 NME7 NR4A2 HABP4 RCN1 SH3BP5 SVIP HDAC9 UBA6 PIP4K2A TNIK HIBCH HGS ZEB2 DYNC1H1 PHF10 CAPN3 CNNM4 FRMD3 MAP4K3 ANKRD10 GTPBP2 ABCB4 ANP32B ITGB1 LYST TRUB2 SAE1 PON2 ACSL3 ZNF589 BIN1 SHPK MXD4 L1CAM RPL37A ZSCAN30 BIRC2 CPAP ABITRAM AP1S2 ITGA6 RAB20 DNM3 FIGN DTD1 CAMTA1 GBE1 CHLSN AKAP19 SDHC ST6GALNAC2 CAMK2D MLEC BNIP3L ASPA AKAP7 TRIM62 SSH1 LPIN1 MFAP3L DAG1 GPR137B RHBDL2 CARD10 ARL6IP4 MTCL1 CRTC1 TP53INP1 AAK1 IL34 SEMA6A MTMR10 RPL36 SEMA4D USP36 PCMT1 KIAA1549L ZNF717 IFITM3 MMP24 TTC3 MDGA1 MTCL2 CRMP1 ESRRG DKK3 MAGI3 FBXW7 ABL2 PLEKHA4 TRAF3IP2 C1orf198 CLSTN1 HIVEP2 SRGAP2C VEZF1 KIF1A P2RX7 CEP295NL NUB1 CLVS1 KLHL28 CADM4 CD109 LAMP2 FRMD5 SH3GL1 FAM168A FARP2 BHLHE40 CCDC9B SLC22A23 SOX10 BTC EIF4E ID4 ASL VPS13C PLAAT3 MT1E PGM2L1 KATNAL1 CERS4 COX19 CREM DLD RPL28 UGT8 SH3BP2 DYNC1LI2 CALR CPNE8 RFFL CSRNP2 ARHGEF40 VWA1 TP53BP2 TGFBI UBE2E3 BLTP3B TRIM2 TMEM245 HKDC1 ACP6 PFKFB3 PBRM1 RPS6KC1 SNX30 OSBPL10 ADHFE1 PCDH20 TNKS MYDGF PAQR3 TENT5A CHFR OXSR1 STK10 SATB1 CNIH3 DLG1 NEDD4 SWT1 IRS2 IFNAR1 CCDC90B NAV2 LGR4 RTKN NLN CLCN3 TUBA1C PPP1R1C CHD7 NAGK FAM50A TCP11L1 XRRA1 KCTD13 NRXN3 ARPC1A OSBP2 NCBP3 TMC7 CNOT6 TFAP2E SQSTM1 C19orf12 RGMB PCBP4 ZNF75A COL7A1 SERPINB6 NAV1 TPCN2 MLXIP CSNK1A1 ITGB1BP1 WBP2NL CORO1C GRAMD1B SUMF1 TCF7 DTNA CDC42EP3 RARB GXYLT2 NRCAM BACH2 MACROD2 MAP2K2 EIF2AK3 CD47 CLSTN2 SPPL2A ERC2 MAGI2 PDZD8 STK32A BRMS1L STX16 BACH1 H3-3B CILK1 CMTM7 ATP1A1 FNIP2 MYO1E FMNL3 ADPGK LOXL3 OGFOD1 SNTA1 TRPV3 KCNMB4 CIT S100B TULP3 PTMA DST SELENOW TOGARAM1 KIF3C FN3K NCAM2 SESN3 ATP8A1 PPCDC NPL PDGFC SANBR TBC1D23 SNRNP35 DRAXIN UNC13B CTXND1 SPPL3 STARD13 PPP4R2 CMC2 PPFIBP1 YWHAB CTTNBP2NL ATF7IP2 VPS37B MET TSPAN5 FBXL20 AMZ1 FOXO1 PLXNA3 PLPP1 CHST3 MCTP2 METRN SMS ARHGAP5 URI1 ITGA2 MBNL2 DOT1L DLGAP1 FERMT2 RPL38 GPSM1 ZNF440 SYT11 IPCEF1 MERTK SATB2 GNPTAB PLEKHG1 MRPL42 RHOBTB1 WIPI2 ATP5F1E CRPPA TBCB DNAJC6 TET3 CREB5 GLI3 SCRN1 PIGK HSD17B3 PURB GLG1 COL11A1 SIRT2 RUBCN BABAM2 FLRT3 BTD ADGRL3 PSMG2 ITGB8 MAP3K14 NFASC ARHGEF12 SLC22A15 CNP OPCML SND1 ZMYM5 ERBIN SELENOP MAST2 EEIG1 BORCS5 TTL CORO2B LRFN5 CEP85L NOL4L EID1 RAPGEF6 GLIS3 HDAC4 GPC1 ZNF439 DIP2B FHOD3 PLEKHH1 ARFIP1 VPS35 PRMT2 LRRC7 RAP1GAP2 SH3KBP1 WARS1 ZC3H12C PEPD OAF KCNIP4 MT2A ARHGEF26 CAMSAP1 SMIM8 MYBL1 SH3PXD2B MICAL3 AXL FREM2 PDIA6 UNK COX15 AK5 ADAMTS17 CELF2 EEA1 PAAF1 POLD4 UTP20 CYSTM1 EXOC6B FRMD4A LRRC1 CNKSR3 RELN BIN3 PTPRE BARD1 NR2F1 SPEF2 ADAMTS2 SHB RXRA UHRF2 MYOF DGKI LMTK1 TGFBR2 MEGF9 MROH1 IQSEC1 CYREN ZNF124 MBD2 DCTN2 SEMA4C TSC22D2 LRRFIP2 RDH10 OXR1 SFXN5 KIF16B MYO5A TMEM184B PGAP1 MARCHF1 KCND3 TMTC4 MICALL2 EZR ZNF276 CALM1 MED14 MMP28 FNTB CLIC4 BACE2 KCP RALGPS1 KLHL13 RBKS SWI5 SLC24A4 STON2 LGALS3 GRIK2 DIP2C CKB STX3 SEM1 MTERF1 RASSF8 TRIOBP DHH GET4 BMPER LARGE1 EMC2 ATXN7L1 PPFIA1 KCNMA1 TLE1 PSMD2 GUCY1A2 DOK6 PLPP4 ZBTB38 LIN7A PPP2R1B RDX CHPT1 FAT1 LATS2 RYBP BMP2K SERTAD2 LRCH3 SLC2A13 HLCS PTOV1 FRMD6 LSM7 OTUD7A HMGXB3 RIF1 ST6GALNAC5 P3H2 STIM1 ATL1 SRGAP2B RGCC JHY GJC1 MAP3K4 ADGRG6 TRIM9 SYT10 HMG20B TUBA1A NFE2L3 DNMT3A PTPRS KLF3 ZMIZ1 RABEP1 CEP170 NEK1 STMN1 SLC20A2 DLGAP4 SEPTIN9 GAS7 BMAL1 PPDPF TRAPPC12 ARNT2 TECPR2 EHBP1 TWSG1 WASHC2A DRC2 FSTL5 ARMC9 KIF1B CXXC5 KDM7A
Column: 41467_2025_62964_MOESM5_ESM.xlsx-repairSC-gene

Genes (410): VPS13C ZNF609 RUFY3 CEP85L PTCH2 ADGRL3 LAMA2 FIGN RBM39 ST6GALNAC5 PLCB4 OPHN1 NRXN1 KMT2E NASP IGF1R TRPM3 NOS1AP DYNC1I1 SRSF11 SNCA ECE1 SEPTIN9 GPATCH8 NAALADL2 DLGAP1 ADGRL4 THSD7B PRKD1 RALGAPA1 FGD6 QTMAN FRMD5 EMCN B2M SPAG16 ARL15 BICC1 RBM6 CALCRL SHOC1 DAB1 TUT4 ABCA6 PHIP LHCGR RAPGEF2 ARB2A MT-CO3 PTPN14 NTNG1 TMTC2 STK3 KANK4 BNC2 RUNX1T1 STK32A ABCB1 ATRX NEK1 SPTBN1 TANC1 GPC6 CRADD MCTP1 ARHGAP24 GSN NBEA NPDC1 RALGAPA2 HERC4 LRMDA PRH1 PCM1 PKDCC ARHGAP21 GOLGA8A RABGAP1L HSPA12A CUX1 ANO2 CHL1 TTLL5 SESN3 PPP2R2B DLG1 EEPD1 AGAP1 GRIK2 OXR1 NKAIN2 ZMAT1 CCNH HNRNPU TCF4 PLCB1 ABCA8 GRIK3 GALNT10 ZNF638 WWTR1 IL1RAPL2 NUDT3 CIRBP COL24A1 ADGRB3 TAFA5 NTM CFH GAB1 CTNNAL1 THSD7A CDC42BPA HIVEP3 VIM ABCA10 SBF2 PEX5L ABCA9 SHROOM4 EEF1A1 ST6GALNAC3 CHSY1 MRAS SMAD9 ZNF385D ERBB3 SFPQ SPARC ARHGAP26 SOS1 ZBTB20 ANKH JUNB TACR1 GALNT17 TSHZ2 AHCYL2 ARHGAP31 JARID2 FBXW7 LYST LIFR MYO9A HIBCH C2CD2 PDE8A ADAM23 SMYD3 ITPR3 FBXL7 TPM4 STX16 KCNMB4 SOX5 SLC12A2 SETD5 FBN2 CADM2 ITGB8 RGS6 LHFPL6 COL28A1 ITPRID2 UTRN MT-CO1 NRBP2 CDH19 PTCH1 SNRNP70 RASGEF1C NIPBL ZFAND3 PHF14 LTBP4 POGZ P2RY14 DDX5 BTBD9 TGM1 FSTL5 SRRM2 NR2F2 PAN3 LRP1 TTC28 PDE4D ZNF521 OPCML FARS2 FAM168A JUN DST DLC1 TNRC6C IMMP2L ETV1 POLR2F FUT8 PDE1C STOX2 COL16A1 USP34 LSAMP STARD13 EBF2 RBM26 ARHGAP29 NR5A2 NLGN1 PTPN12 SENP6 ZNF536 CAMK2D PARD3B ADAMTS9 CCN1 MAP4K4 NEGR1 H3-3B IL1RAPL1 DMD EIF4G3 FMNL2 PHF21A PLXDC2 NF1 DCLK2 RUNDC3B DRC8 DACH1 OGA ARHGAP15 PCDH9 PTMA NRP2 TOM1L2 CACHD1 APOD DOK6 EXOC4 LDB2 PAK3 PRIMA1 ANKRD36 PTPN9 CNTN1 MAST4 ADAMTSL1 NRXN3 PPFIBP1 FMN2 GPM6B SORCS1 MYO15B UBE2E2 TMEM132B GAS7 KAZN MYO6 DDX17 PLEKHG1 LMTK1 TENM2 LRRTM4 CYYR1 PDS5B MAGI2 NCAM1 FOXP2 COL14A1 EXOC6B MYRIP EGR1 RAP1GDS1 SOX6 SCN7A AHR BICD1 SIRAL2 COL5A3 XPO1 GPHN A2M CCDC30 PTPRM FGF13 QKI SNTG2 CNTN4 MAP4K3 LRRC4C RAD51B DISC1 BCAS3 TNRC6B FBN1 MPZ ACTB HDAC9 NKTR ARHGEF12 SEMA3B RORA JAM2 XKR4 CELF2 CBLB BAZ2B PEAK1 GULP1 LDLRAD3 CCN2 TRIM5 HNRNPH1 SDCCAG8 DIP2B EGLN1 NR2F1 MAML2 AUTS2 PTGDS HIPK3 PLEKHA4 ZNF518A SLC2A3 RELN EVI5 ZEB2 HLA-A MAGI1 PPP1R13B KCNT2 KLHDC10 TOX SPATA6 TUBA1A KLF12 FOXP1 UACA SHC4 BABAM2 TRA2A MAP4K5 TBC1D5 TIAM1 GNG2 PACS1 PRKCA MAP4 PARD3 STIM2 BPTF THBS1 SMAD1 MECOM LAMA4 NGF SH3PXD2A ASH1L SNED1 FBXL17 RAI14 RFX3 BBS9 ZSWIM6 LMCD1 ANK3 FOS JMJD1C SEMA3A TTC3 LAMB1 SPIDR TJP1 AKAP9 ITGA6 FAF1 SPTLC2 MLIP ZCCHC7 GNAQ CADM1 NCAM2 PDZRN3 EHBP1 PRELID2 MARCHF1 COL21A1 GALNT2 SLIT2 RBMS3 ZFP36L1 SAT1 DLG2 FLRT2 SLC35F1 SRSF5 ESRRG MT-ATP6 NKAIN3 GALK2 XKR6 EGFR UPF3A RBFOX2 FOXO1 CHN1 TENM3 SUPT3H
Column: 41467_2025_62964_MOESM5_ESM.xlsx-damageSC-gene

Paper: PMC12375038 (part 1 of 17)
